Source: Rummagene, which extracts columns of genes from supplementary tables. Genes are given as human symbols even where the study used another organism, and not in the table's order.

Genes (199): NMT1, DNAJA3, MYOF, SEC24C, GLRX3, SFPQ, ENO1, CCT6B, MAT2A, DNAJA2, USP39, SEC62, VAT1, XPO1, CUL1, MARK2, DHX9, HPRT1, RAB14, ALCAM, ANPEP, DLAT, DDX42, EHD4, HADHB, SRRT, RPL7A, CASP14, UGDH, G6PD, TMEM214, EEF1B2, OSBPL8, RARS1, SRC, MT-CO2, GFM1, PAFAH1B1, SLC25A12, AGO2, TRIM56, RBM47, STEAP3, TOMM70, DDX24, TXN, PTCD3, NOSIP, DDX18, SF3A2, KRT77, MTHFD1L, CLTB, GPAA1, EIF3B, RTF1, RNH1, RPL36AL, PRPS1, LETM1, RCN2, PRMT1, ALDH3A2, SNW1, ST13, SLC25A5, CHCHD3, COPA, MYH11, HSPD1, IDH3A, GPI, AP1G1, PFKFB1, TGM1, LCP1, SYNCRIP, GLOD4, HSPE1, ELP3, TECR, PSMA6, DARS1, CRIP2, ATP6V1A, DCTN2, HSD17B12, FBN1, PABPC4, RPL32, NT5E, CYP51A1, SCAMP3, DCAF7, BCR, CLPX, ALDH6A1, KRT8, RPS4X, CKAP4, TPM3, GANAB, SRSF1, CFL1, PNP, MCM4, MED15, CDC37, RBMS2, LOXL2, ERP44, DDX5, ENO3, MYH10, MSN, UFL1, BUB3, IDH2, AGO1, SF3B3, CCT7, PFKP, ESYT1, RNGTT, VCP, MAPK1, LRPPRC, DNAJC1, HNRNPC, LMNB1, BCAP31, LONP1, IDH1, DHCR7, METAP2, PSMC2, DNM1, ACO2, ACTN1, ARL6IP5, EIF3F, SERPINH1, PDIA3, ACSL3, DES, ERO1A, CNN2, AKR1B1, ADD3, TMOD2, ASPH, TSLIG3B, SQOR, PSMB5, SNU13, H1-5, CALD1, RPS6, ATP5F1C, HSDL2, HSPG2, ABLIM1, RPL11, CLTC, EIF2S3, MVP, VKORC1, UBQLN4, LDHA, TUFM, DDX3X, PPP1R13L, CAV1, KRT13, MRPS27, DHX30, CTTN, PCK2, WDR77, SEC23A, ATP13A1, NELFCD, TIA1, DUSP12, PGK1, TMX2, RPL6, KRT14, MAT1A, PLEKHA5, RAB11FIP1, EXOSC10, ALDH9A1, NELFE, DDX21, PSMD13, USP10, FUBP1, SQLE
Column: CTM2-15-e70495-s001.docx-0-gene

Genes (197): SCCPDH, PSMA6, PNO1, ERLIN2, PSMB2, MAGED2, RAB18, COL1A2, CADM1, RRM2, CTSA, USP10, GTPBP10, SNRPD2, SLC25A13, RPN2, TBL1XR1, ATP5MG, RBBP4, RPL31, TMEM33, DDX49, UTP3, CSTB, STT3A, ARCN1, HACD3, MDK, HSD17B11, EIF3M, ARF6, FAR1, MRPL55, HMGN5, MYBBP1A, GAA, PSMB4, STAG2, HEXB, PDIA4, OXA1L, ETF1, EMC3, RHEB, MTDH, SLC25A10, FAM162A, CSTF3, CALU, GET4, HS2ST1, MRPL9, SLX9, SDHC, BZW1, NOC3L, LSM8, TMEM165, RRP12, ME2, NDUFAB1, NPTN, BTF3L4, PPP6R1, SRSF10, GYG1, RRP1, PPIB, CAB39, MORF4L2, ATP5ME, SAMM50, MLF2, ATL3, CASK, DCPH1, ARF5, PWP2, THOC2, MRPL46, CYB5B, SLC25A4, ACAD9, DBI, ATP5MF, ATAD3B, LLPH, SEC11A, MAD2L1, VKORC1L1, PLA2G4A, SLC16A1, PSMB3, GOT2, PSMA5, PLSCR1, IMP3, RRS1, UBXN1, ATG4B, MDH2, PRCP, UBL4A, RBP4, TUBG1, SLC25A11, TMEM109, KDELR1, TMEM43, SURF4, UBE3C, LAP3, CDK2, HM13, ADGB, PDCL3, UBE2A, TCAF1, AP1G1, MTCH1, RIOK2, ALYREF, DLGAP5, SF3B4, ZMPSTE24, CDC27, ATPAF1, APOB, WBP11, GTPBP4, NENF, SDAD1, DEK, RCC1, GNAS, MLEC, NUP93, ARF4, DHPS, DPM1, DHCR7, LIMCH1, RBIS, STT3B, BAG6, NAT10, CYCS, PSMB5, DHCR24, ZNF593, CUTA, PGRMC1, FRG1, ZNF227, RBBP6, FASTKD4, PRPF8, SLC25A1, PNP, POLR2A, ENSA, HSP90B1, IMP4, DAD1, QPCTL, UGP2, NOP53, ATP5MK, VNN1, SMPD4, MPHOSPH10, MT-CO1, EPHX1, TM9SF2, VRK1, ERGIC2, RAB4A, UBR5, ELMOD2, TARBP1, TXNDC5, PRKAG1, HSD17B12, NCAPG, RER1, UBE2V1, DNAJA1, ETFRF1, SHTN1, ARL1, MAX, CCT5, NUP205, PFDN4, LBR, DNAJB6, SCPEP1
Column: CTM2-15-e70495-s001.docx-1-Protein_accession

Paper: PMC12510807
